Paper: PMC7817695
Source: Rummagene, which extracts columns of genes from supplementary tables. Genes are given as human symbols even where the study used another organism, and not in the table's order.

Column: 41467_2020_20761_MOESM8_ESM.xlsx-Supplementary_Data_7-Unnamed_7; 41467_2020_20761_MOESM8_ESM.xlsx-Supplementary_Data_7-Unnamed_8
Caption: pathology included abnormalities of cartilage morphology, cartilage integrity and/or subchondral bone structure (Supplementary Data **7**)  Supplementary Data 7
Genes (23): GSDME ZNF341 CHKA JOSD1 GRSF1 ARRDC5 MKRN2 HERC1 COL4A2 RNF114 ARHGAP30 UNK CCDC6 BHLHE40 SCAF11 HPF1 SH3BP4 NEBL RAB17 FGFBP1 SMG9 PITX1 SLAMF9
